Paper: PMC12319751
Source: Rummagene, which extracts columns of genes from supplementary tables. Genes are given as human symbols even where the study used another organism, and not in the table's order.

Column: imag-3-00545.nxml-Table_1-Unnamed_0
Genes (6): C6orf47, PRB3, GPANK1, BAG6, CLIC1, MSH5
